Paper: PMC7724476
Source: Rummagene, which extracts columns of genes from supplementary tables. Genes are given as human symbols even where the study used another organism, and not in the table's order.

Column: mmc4.xlsx-6_Cond_PDrug_v_PDMSO_F5-Ensembl_ID; mmc5.xlsx-Sig_0_05_up_and_down_regulated-Unnamed_2
Caption: p value less than 0.01 are shown. N = 3 biological repeats. Related to **Tables S6**  Table S6. RNA-Seq Data of Samples Treated with POS and Ramoplanin Compared with Samples Treated with POS and DMSO, Related To Figure 5
Genes (307): ADAMTS1 ADCYAP1 ADGRL1 ADORA2B ADRA2B ADRA2C AHDC1 ALOX5 AMOTL2 ANKLE2 ANO6 ANXA1 APCDD1L APOE AQP3 ARHGAP31 ARHGEF37 ARHGEF40 ASPNAT ATP2B4 ATP5ME B3GAT1 BACH2 BAIAP2 BEND3 BICD1 BMP8B BMPR1B BNC2 BOK BTG1 C22orf31 C4B CAMSAP1 CARD10 CAVIN1 CD276 CD63 CDC42EP4 CECR2 CEP170B CFAP97 CHRNA3 CHST11 CHST15 CLIP2 CMIP CMKLR1 CNR1 COBL CPNE4 CRACDL CRISPLD1 CRLF1 CRX CRYZL1 CSF1 CX3CL1 CXXC5 DBI DDIT4 DENND2A DIXDC1 DLG2 DNAJC22 DNMT3A DUSP4 DUSP6 EEPD1 EFNA1 EHD2 ELF4 ELOB EPHB2 ERMN EVC F3 FAM124A FAM161A FAM20C FAM221A FAM222A FGFR1 FIGNL1 FLRT2 FMNL3 FOXP4 FRMD4B FRMD8 FURIN FZD2 FZD5 GABRA1 GABRE GAS1 GAS7 GATAD2A GCA GEN1 GOLT1A GPAT3 GPCPD1 GPR153 GPR61 GPR68 GPX4 GRAMD1B GRAMD2B GRB10 GREM1 HES1 HIC1 HIVEP1 HKDC1 HR HRH1 HS6ST1 IFNGR2 IGF2BP2 IL17RA IL17RD IL27RA ITGA7 ITGB1BP1 IVNS1ABP JUND KBTBD2 KCNA1 KCNK13 KCTD15 KHDRBS3 KIAA1614 KIF21B KLF9 KRT8 KSR1 LAD1 LFNG LGALS3 LHX2 LIMK1 LIPE LMNA LRFN4 LRRC8A LRRC8E LRRFIP1 LRRTM2 LSMEM2 LSR LYPLAL1 MAB21L2 MAP2K3 MCOLN3 METRNL MFSD2A MICALL2 MKNK2 MYLIP N4BP3 NAB1 NACC1 NAPRT NCS1 NEDD9 NES NHSL3 NINL NOG NPTX2 NPTXR NR0B1 OPRD1 OXNAD1 PDGFA PDLIM4 PDZD4 PGBD5 PGCKA1 PGPEP1 PHLDA2 PHLDA3 PHYHIPL PIK3R3 PITPNM3 PLAC9 PLEKHA2 PLIN2 PLIN3 PLK2 PMAIP1 POLI POLR3B PPARG PPFIBP2 PPL PPM1E PPM1H PPP1R13B PPP1R18 PPP3CA PTGER4 PTK7 PXN PYGO1 RAB7B RAI1 RAMP1 RARRES2 RAX RBM38 RCC2 RCCD1 RCOR1 RFLNB RHOU RIN2 RLBP1 RNF24 RTL5 RTN4 RUNX2 S100A16 S100A2 S1PR5 SDC3 SDC4 SERPINE3 SFMBT1 SH3BP5 SH3GL1 SH3TC2 SHE SLAIN1 SLC16A14 SLC25A30 SLC25A40 SLC2A11 SLC30A10 SLC9A3 SMC6 SNRPD2 SNX30 SNX9 SOX9 SPATA2L SPHK1 SPNS2 SPOCD1 SPSB1 SPTBN2 SQSTM1 SRGAP2 SSBP4 ST3GAL2 STK38L STX1B STX4 SUN2 TACSTD2 TAFA5 TBC1D30 TCF7 TEF TENT5C TFEC TGFA TMEM121 TMEM158 TMEM181 TMEM200A TMEM72 TMEM86A TMT1B TNFRSF12A TNFRSF1A TNS3 TOB1 TRAF3 TRERF1 TRIB2 TRIM36 TRIM9 TTLL4 TTYH1 TUBA1C UBASH3B UBL4A UFL1 UGDH VCL WSB1 WSB2 WWC1 XPO1 ZBTB46 ZC3H7A ZCCHC14 ZDHHC23 ZFP42 ZNF33B ZNF449 ZNF480 ZNF703 ZNF804A ZNF827 ZNFX1

Column: mmc4.xlsx-6_Cond_PDrug_v_PDMSO_F5-Gene_Symbol
Genes (311): ADAMTS1 ADCYAP1 ADGRL1 ADORA2B ADRA2B ADRA2C AHDC1 ALOX5 AMOTL2 ANKLE2 ANO6 ANXA1 APCDD1L APOE AQP3 ARHGAP31 ARHGEF37 ARHGEF40 ASPNAT ATP2B4 ATP5ME B3GAT1 BACH2 BAIAP2 BEND3 BICD1 BMP8B BMPR1B BNC2 BOK BTG1 C22orf31 C4B CAMSAP1 CARD10 CAVIN1 CD276 CD63 CDC42EP4 CECR2 CEP170B CFAP97 CHRNA3 CHST11 CHST15 CLIP2 CMIP CMKLR1 CNR1 COBL CPNE4 CRACDL CRISPLD1 CRLF1 CRX CRYZL1 CSF1 CX3CL1 CXXC5 DBI DDIT4 DENND2A DIXDC1 DLG2 DNAJC22 DNMT3A DUSP4 DUSP6 EEPD1 EFNA1 EHD2 ELF4 ELOB EPHB2 ERMN EVC F3 FAM124A FAM161A FAM20C FAM221A FAM222A FGFR1 FIGNL1 FLRT2 FMNL3 FOXP4 FRMD4B FRMD8 FURIN FZD2 FZD5 GABRA1 GABRE GAS1 GAS7 GATAD2A GCA GEN1 GOLT1A GPCPD1 GPR153 GPR61 GPR68 GPX4 GRAMD1B GRAMD2B GRB10 GREM1 HES1 HIC1 HIVEP1 HKDC1 HR HRH1 HS6ST1 IFNGR2 IGF2BP2 IL17RA IL17RD IL27RA ITGA7 ITGB1BP1 IVNS1ABP JUND KBTBD2 KCNA1 KCNK13 KCTD15 KHDRBS3 KIAA1614 KIF21B KLF9 KRT8 KSR1 LAD1 LFNG LGALS3 LHX2 LIMK1 LIPE LMNA LRFN4 LRRC8A LRRC8E LRRFIP1 LRRTM2 LSMEM2 LSR LYPLAL1 MAB21L2 MAP2K3 MCOLN3 METRNL MFSD2A MICALL2 MKNK2 MT-ND1 MT-ND2 MT-ND4 MT-ND5 MT-ND6 MYLIP N4BP3 NAB1 NACC1 NAPRT NCS1 NEDD9 NES NHSL3 NINL NOG NPTX2 NPTXR NR0B1 OPRD1 OXNAD1 PDGFA PDLIM4 PDZD4 PGBD5 PGCKA1 PGPEP1 PHLDA2 PHLDA3 PHYHIPL PIK3R3 PITPNM3 PLAC9 PLEKHA2 PLIN2 PLIN3 PLK2 PMAIP1 POLI POLR3B PPARG PPFIBP2 PPL PPM1E PPM1H PPP1R13B PPP1R18 PPP3CA PTGER4 PTK7 PXN PYGO1 RAB7B RAI1 RAMP1 RARRES2 RAX RBM38 RCC2 RCCD1 RCOR1 RFLNB RHOU RIN2 RLBP1 RNF24 RTL5 RTN4 RUNX2 S100A16 S100A2 S1PR5 SDC3 SDC4 SERPINE3 SFMBT1 SH3BP5 SH3GL1 SH3TC2 SHE SLAIN1 SLC16A14 SLC25A30 SLC25A40 SLC2A11 SLC30A10 SLC9A3 SMC6 SNRPD2 SNX30 SNX9 SOX9 SPATA2L SPHK1 SPNS2 SPOCD1 SPSB1 SPTBN2 SQSTM1 SRGAP2 SSBP4 ST3GAL2 STK38L STX1B STX4 SUN2 TACSTD2 TAFA5 TBC1D30 TCF7 TEF TENT5C TFEC TGFA TMEM121 TMEM158 TMEM181 TMEM200A TMEM72 TMEM86A TMT1B TNFRSF12A TNFRSF1A TNS3 TOB1 TRAF3 TRERF1 TRIB2 TRIM36 TRIM9 TTLL4 TTYH1 TUBA1C UBASH3B UBL4A UFL1 UGDH VCL WSB1 WSB2 WWC1 XPO1 ZBTB46 ZC3H7A ZCCHC14 ZDHHC23 ZFP42 ZNF33B ZNF449 ZNF480 ZNF703 ZNF804A ZNF827 ZNFX1

Column: mmc5.xlsx-Sig_0_05_up_and_down_regulated-Â_2000-2019_QIAGEN_All_rights_reserved
Caption: than 0.01 are shown. N = 3 biological repeats. Related to Tables S6 and **S7**  Table S7. IPA-Based Analysis of RNA-Seq Data, Related to Figure 5
Genes (311): ADAMTS1 ADCYAP1 ADGRL1 ADORA2B ADRA2B ADRA2C AHDC1 ALOX5 AMOTL2 ANKLE2 ANO6 ANXA1 APCDD1L APOE AQP3 ARHGAP31 ARHGEF37 ARHGEF40 ASPNAT ATP2B4 ATP5ME B3GAT1 BACH2 BAIAP2 BEND3 BICD1 BMP8B BMPR1B BNC2 BOK BTG1 C22orf31 CAMSAP1 CARD10 CAVIN1 CD276 CD63 CDC42EP4 CECR2 CEP170B CFAP97 CHRNA3 CHST11 CHST15 CLIP2 CMIP CMKLR1 CNR1 COBL CPNE4 CRACDL CRISPLD1 CRLF1 CRX CRYZL1 CSF1 CX3CL1 CXXC5 DBI DDIT4 DENND2A DIXDC1 DLG2 DNAJC22 DNMT3A DUSP4 DUSP6 EEPD1 EFNA1 EHD2 ELF4 ELOB EPHB2 ERMN EVC F3 FAM124A FAM161A FAM20C FAM221A FAM222A FGFR1 FIGNL1 FLRT2 FMNL3 FOXP4 FRMD4B FRMD8 FURIN FZD2 FZD5 GABRA1 GABRE GAS1 GAS7 GATAD2A GCA GEN1 GOLT1A GPAT3 GPCPD1 GPR153 GPR61 GPR68 GPX4 GRAMD1B GRAMD2B GRB10 GREM1 HES1 HIC1 HIVEP1 HKDC1 HR HRH1 HS6ST1 IFNGR2 IGF2BP2 IL17RA IL17RD IL27RA ITGA7 ITGB1BP1 IVNS1ABP JUND KBTBD2 KCNA1 KCNK13 KCTD15 KHDRBS3 KIAA1614 KIF21B KLF9 KRT8 KSR1 LAD1 LFNG LGALS3 LHX2 LIMK1 LIPE LMNA LRFN4 LRRC8A LRRC8E LRRFIP1 LRRTM2 LSMEM2 LSR LYPLAL1 MAB21L2 MAP2K3 MCOLN3 METRNL MFSD2A MICALL2 MKNK2 MT-ND1 MT-ND2 MT-ND4 MT-ND5 MT-ND6 MYLIP N4BP3 NAB1 NACC1 NAPRT NCS1 NEDD9 NES NHSL3 NINL NOG NPTX2 NPTXR NR0B1 OPRD1 OXNAD1 PDGFA PDLIM4 PDZD4 PGBD5 PGCKA1 PGPEP1 PHLDA2 PHLDA3 PHYHIPL PIK3R3 PITPNM3 PLAC9 PLEKHA2 PLIN2 PLIN3 PLK2 PMAIP1 POLI POLR3B PPARG PPFIBP2 PPL PPM1E PPM1H PPP1R13B PPP1R18 PPP3CA PTGER4 PTK7 PXN PYGO1 RAB7B RAI1 RAMP1 RARRES2 RAX RBM38 RCC2 RCCD1 RCOR1 RFLNB RHOU RIN2 RLBP1 RNF24 RTL5 RTN4 RUNX2 S100A16 S100A2 S1PR5 SDC3 SDC4 SERPINE3 SFMBT1 SH3BP5 SH3GL1 SH3TC2 SHE SLAIN1 SLC16A14 SLC25A30 SLC25A40 SLC2A11 SLC30A10 SLC9A3 SMC6 SNRPD2 SNX30 SNX9 SOX9 SPATA2L SPHK1 SPNS2 SPOCD1 SPSB1 SPTBN2 SQSTM1 SRGAP2 SSBP4 ST3GAL2 STK38L STX1B STX4 SUN2 TACSTD2 TAFA5 TBC1D30 TCF7 TEF TENT5C TFEC TGFA TMEM121 TMEM158 TMEM181 TMEM200A TMEM72 TMEM86A TMT1B TNFRSF12A TNFRSF1A TNS3 TOB1 TRAF3 TRERF1 TRIB2 TRIM36 TRIM9 TTLL4 TTYH1 TUBA1C UBASH3B UBL4A UFL1 UGDH VCL WSB1 WSB2 WWC1 XPO1 ZBTB46 ZC3H7A ZCCHC14 ZDHHC23 ZFP42 ZNF33B ZNF449 ZNF480 ZNF703 ZNF804A ZNF827 ZNFX1
